Gene lists read by software from the paper's tables and supplementary files (Rummagene). Names were converted to human gene symbols, whatever the organism studied; row order is not kept.

Genes (85): CACNA2D1 CACNB1 CCL28 CD7 CDC42EP2 CEP57 CHRNA7 CHRNB4 CLDN4 COX15 CREB5 CSNK1G2 CSNK2B CSRP1 DDX21 DDX25 DGKQ DSPP DUSP6 DYRK2 EIF2AK2 EIF2B2 ELANE EPB42 ERBB3 ESR2 FEV FOXO3 FXR1 FXYD2 GAR1 GCLC GHSR HPCA HSF2 HSP90AA1 HTR1F IFNA5 IL2 INHBB IRAK3 JUNB KATNA1 KCNA10 KCNB2 KCNE1 KCNH3 KCNJ6 KLF5 KLF6 KRIT1 KRT19 LATS1 MGAT4A MMP11 MMP20 NPM1 NT5E NUCB2 OGT P4HA2 PCK1 PKD2 PLCE1 PPIE PPME1 PPP1R3D PRKCI PSMC3 PTPRE RAB5A RLF RNF217 RPS21 SCN5A SLC18A1 SNX17 SPTBN4 SSTR2 TARBP2 TGFBR3 THY1 TOP2B UBR5 UGDH
Column: pone.0123047.s005.xlsx-Table_S4_C5_MF_trt_5_-_trt_0-Unnamed_73
Caption: Romer Molecular Function gene set analysis comparing 5 mg/kg morphine (trt5) to control (trt0).(XLSX)  Click here for additional data file

Genes (81): CACNB1 CACNB2 CCL3 CDC42SE1 CHRNA7 CHRNB2 CHRND CLEC1A COX4I1 CREBBP CSNK2A1 CTCF DAPK2 DDX23 DDX39A DGKZ DUOX2 DUSP7 DYRK3 EIF2AK3 EIF4A3 ENPEP ERBB4 ERCC6 FAF1 FLI1 FOXO4 FXR2 G3BP1 GLP2R HASPIN HSF4 HSPA4L HTR2A HTR3A HTT IFNA7 KAT6B KATNB1 KCNA2 KCNC1 KCNE2 KCNH4 KCNK1 KLF7 KRT2 LATS1 LATS2 LHX1 MADD MGAT4B MMP12 MMP8 NR1H3 OCRL PCLO PHGDH PIGA PPARGC1B PPIG PPP1R1A PPP2CB PSAP PTPRF PTS RAB5B RBFOX2 RNF11 RPS23 RTCA SCN11A SCN7A SLC18A2 SP1 SSH1 STUB1 TGFB2 THBS2 TIAM1 TPRKB UHRF2
Column: pone.0123047.s005.xlsx-Table_S4_C5_MF_trt_5_-_trt_0-Unnamed_74
Caption: Romer Molecular Function gene set analysis comparing 5 mg/kg morphine (trt5) to control (trt0).(XLSX)  Click here for additional data file

Genes (83): CACNB2 CACNB3 CCL4 CDK5R1 CELSR3 CHRNB3 CHRNE CHUK CILK1 CLEC1B COX4I2 CREBL2 CSNK2A2 DAPK3 DCT DDX25 DDX3X DMPK DUSP12 DUSP8 EEF1A1 EIF2AK4 EPB42 ERAP1 ERCC5 ERN1 FEV FOSL1 GCLM GEMIN2 GNRHR HSP90AA1 HTATIP2 HTR2B HTR3B IFNA8 INO80 KCNA3 KCNC3 KCNG2 KCNIP2 KCNIP3 KCNK10 KLHL27 KRT3 LATS2 LDB1 LHX3 LIMK1 MALT1 MAML1 MMP13 MMP9 MTAP MYH10 MYO9B NR1H4 PDCD6 PDE10A PHYH PIGB PPIH PPP1R1B PPP2R2A PTAFR PTPRG RAB5C RELB RNF4 RPS24 SCLY SCN1B SCN9A SH2B2 SLC18A3 SSH2 TAF9 TBC1D10A THBS4 TIMELESS TRIB3 WAS WWP1
Column: pone.0123047.s005.xlsx-Table_S4_C5_MF_trt_5_-_trt_0-Unnamed_75
Caption: Romer Molecular Function gene set analysis comparing 5 mg/kg morphine (trt5) to control (trt0).(XLSX)  Click here for additional data file

Genes (81): CACNB3 CACNB4 CCL5 CDKN1A CHRM1 CHRNB4 CIDEA CIMAP1B CLCA1 CLEC2D COX5A CRY1 CSNK2B DCK DDX39A DDX43 DMP1 DUSP21 DYRK2 EDNRA EIF2B2 EPGN ERAP2 ERCC6 EREG ERN2 FIGLA FOSL2 GEMIN5 GGA2 GP1BA HSPA4L HTR3B HTT IFNG IQGAP2 IRAK3 ITPR1 KATNA1 KCNA4 KCNC4 KCNH1 KCNJ1 KCNK17 KDM4A KRT31 LIMK2 LITAF MAFA MAML2 MAP3K5 MMP14 MNAT1 MYH6 NET1 NR1I2 PDE1A PDP1 PIGV POR PPP1R2 PPP2R3B PTPRH RAB35 RAB6A RNF5 RPS25 RYBP SARS2 SCN2A SDS SHC1 SLC1A1 SLC7A5 SVIL TLN1 TNFAIP6 TOP2A TRIP6 WASL WWP2
Column: pone.0123047.s005.xlsx-Table_S4_C5_MF_trt_5_-_trt_0-Unnamed_76
Caption: Romer Molecular Function gene set analysis comparing 5 mg/kg morphine (trt5) to control (trt0).(XLSX)  Click here for additional data file

Genes (81): ADGRF1 CACNB4 CACNG1 CCL7 CDKN1B CHRM2 CHRND CILK1 CLCA2 CLDN1 CLEC4A COX5B CTDP1 DDR1 DDX3X DDX54 DNASE1L2 DYRK1A ECE2 EIF4A3 ENPP2 EPHA5 ERN1 F10 FLNA FOXA1 FOXP2 GABARAPL2 GGA3 GRSF1 HTR4 ID3 IFNK ITPR2 JUP KATNB1 KCNA5 KCND3 KCNH2 KCNJ10 KCNK3 KDM5B KRT37 LATS1 LMTK2 MAF MAML3 MAP3K10 MAP3K6 MAPK8IP2 MMP15 MSRB2 MYH7 NF1 NR1I3 OGT PDE1B PEF1 PIGZ PPP1R8 PPP5C PTPRJ QDPR RAB6C RASAL1 RNF7 RPS26 SAP18 SCN2B SKIL SLC1A2 SLC27A2 SLC7A8 SYNE1 TNXB TOP2B UBQLN1 UMPS USH2A YBX3 ZER1
Column: pone.0123047.s005.xlsx-Table_S4_C5_MF_trt_5_-_trt_0-Unnamed_77
Caption: Romer Molecular Function gene set analysis comparing 5 mg/kg morphine (trt5) to control (trt0).(XLSX)  Click here for additional data file

Genes (79): CACNG1 CACNG2 CCL8 CDKN1C CHRM3 CHRNE CLCA4 CLDN10 CMKLR1 COX7A1 CTCF DAPK2 DDR2 DDX43 DDX56 DNASE1L3 DYRK2 EEA1 ENPP3 EPB42 EPHB2 ERN2 F11 FOSB FOXA3 FOXP3 GALK1 GOLGA5 HEXIM1 HTR5A ID4 IL12A IRAK3 ITPR3 KATNA1 KCNA6 KCNE1 KCNH3 KCNJ12 KCNK4 KHDRBS1 KIF1B KRT38 LATS2 MAP3K10 MAP3K11 MAP4K1 MAX MED1 MMP15 MMP16 MSRB3 MYH9 NR2C2 OPHN1 PARP1 PDE1C PITPNM3 POFUT1 PPP6C PROS1 PTPRK RAB7A RASGRP1 RDH16 RPS27 SAP30 SCN4A SLC1A3 SLC27A5 SLC7A9 SMAD6 SYNPO TOPBP1 TP53 UPK1A UROD USHBP1 YWHAG
Column: pone.0123047.s005.xlsx-Table_S4_C5_MF_trt_5_-_trt_0-Unnamed_78
Caption: Romer Molecular Function gene set analysis comparing 5 mg/kg morphine (trt5) to control (trt0).(XLSX)  Click here for additional data file

Genes (80): ADGRG4 CACNG2 CACNG4 CCR2 CDKN2A CHRM4 CLCA1 CLCN1 CLDN11 CNR1 COX7A2L CXXC1 DAPK3 DDX54 DGKA DHX38 DSPP EFNA3 ENPP7 EPHB6 ERAP2 ERCC6 F12 FOXC1 FOXD1 GABARAPL2 GBP1 GDNF GRK5 HEXIM2 HTR6 IL12B IRF3 KCNA1 KCNB2 KCNE2 KCNH4 KCNJ14 KCNK5 KIF1B KIF20B KLF12 KRT5 LATS1 MAP3K11 MAP3K12 MAP3K5 MAP4K2 MED12 MED16 MMP16 MMP17 MT3 MYL6 NR2F1 PDE2A PIGA PKD2 PLCE1 POMGNT1 PRPSAP1 PSPH PTPRM RAB29 RASGRP4 RPS28 RPS29 SARDH SCN4B SF1 SLC1A4 SLC27A6 SMAD7 SSR1 TNNI3 TPD52 TRIM3 VCAN WBP2NL ZC3HC1
Column: pone.0123047.s005.xlsx-Table_S4_C5_MF_trt_5_-_trt_0-Unnamed_79
Caption: Romer Molecular Function gene set analysis comparing 5 mg/kg morphine (trt5) to control (trt0).(XLSX)  Click here for additional data file

Genes (78): ADGRF3 CACNG4 CACNG5 CD160 CDKN2B CHRM5 CLCA2 CLCN2 CLDN12 CNR2 COX7B DCK DDB1 DDX56 DGKD DHX8 DUOX2 EFNA4 EPM2A ERBB2 ERN1 F2 FBLN2 FOXD2 FOXO4 GALK1 GBP2 GLA HAUS7 HNRNPA0 HTR7 IL17A JAZF1 KCNA10 KCNC1 KCNG2 KCNIP2 KCNJ15 KCNK6 KIF5B KLF4 KRT6B LATS2 MAP3K12 MAP3K13 MAP3K6 MAP4K3 MED13 MED21 MMP17 MMP2 MSH2 MYNN MYO1E NR5A1 PDE3A PIGB PLEK PREX1 PRPSAP2 PTPRN PYGL RAB9A RPS29 S100A12 S1PR2 SCN5A SDHD SIAH2 SLC1A5 SMURF1 SOCS2 SSR2 TNNT2 TPD52L1 USP7 VEGFA XPA
Column: pone.0123047.s005.xlsx-Table_S4_C5_MF_trt_5_-_trt_0-Unnamed_80
Caption: Romer Molecular Function gene set analysis comparing 5 mg/kg morphine (trt5) to control (trt0).(XLSX)  Click here for additional data file

Genes (77): ADGRG5 CACNG5 CCS CD40LG CDKN2C CHRNA1 CLCA4 CLCN3 CLDN14 CNTFR COX8A DDB2 DDR1 DGKE DHX38 DHX9 DUSP12 EFNB3 ERBB3 ERCC1 ERN2 F7 FBN1 FOXD3 FOXP3 GBP1 GCK GOLGA5 HDAC1 HNRNPA2B1 IL17B JMY KCNA2 KCNC3 KCNH1 KCNJ1 KCNJ3 KCNK7 KISS1R KPTN KRT75 LDB1 MAP3K13 MAP3K5 MAP4K1 MAP4K4 MED14 MED23 MMP20 MMP24 MSH6 MYO3A NRIP1 PDE3B PIGV PPP3CB PREX2 PTEN PTN PTPRN2 PYGM RABL2A RPS3 S100B S1PR3 SCN7A SKIL SLC1A6 SMURF2 SP110 SRD5A1 SSR3 TRPC4AP TWF2 XRCC4 YWHAH ZNF146
Column: pone.0123047.s005.xlsx-Table_S4_C5_MF_trt_5_-_trt_0-Unnamed_81
Caption: Romer Molecular Function gene set analysis comparing 5 mg/kg morphine (trt5) to control (trt0).(XLSX)  Click here for additional data file

Genes (77): ADGRF4 CCS CCT8L2 CD72 CDKN2D CHRNA2 CLCN1 CLCN4 CLDN15 COLEC12 CP DDR2 DEDD DGKG DHX8 DIRAS3 DYRK2 EGFR ERBB4 ERCC4 F9 FCN1 FOXD4 GABARAPL2 GABPA GBP2 GCLC GFUS GYS2 HACD3 HDAC10 HNRNPA3 IL17C JUNB KCNA3 KCNC4 KCNH2 KCNJ10 KCNJ4 KCNMB1 KRT85 LIMA1 MAP3K2 MAP3K6 MAP3K9 MAP4K2 MAP4K5 MAS1 MBD1 MED17 MED24 MMP23B MOB1B MSRB1 MYH10 PCBD1 PDE4A PEX1 PEX12 PIGZ PRSS2 PTP4A2 PTPRO RABL2B RECK RPN1 RPS3A S1PR4 SCN9A SLC1A7 SSTR1 SSX1 STAT1 STUB1 TYR UXT YEATS4
Column: pone.0123047.s005.xlsx-Table_S4_C5_MF_trt_5_-_trt_0-Unnamed_82
Caption: Romer Molecular Function gene set analysis comparing 5 mg/kg morphine (trt5) to control (trt0).(XLSX)  Click here for additional data file

Genes (75): ADGRF5 CCT6B CDK5 CFTR CHN2 CHRNA3 CLCN2 CLCNKA CLDN16 CPOX CRHR1 DGKA DGKI DHX9 DLX2 DNM1 DYRK3 EIF2AK1 ERCC5 ERN1 FAP FCN2 FOXE1 GALK1 GCK GCM1 GEM GZMA HDAC2 HNRNPAB IL17F KAT2A KCNA4 KCND3 KCNH3 KCNJ12 KCNJ5 KCNMB2 KMT2A KRT9 LRPPRC MAP3K3 MAP4K1 MAP4K3 MARK1 MC2R MECP2 MED20 MED26 MMP24 MYH6 MYO9B PDE4B PEX6 PHEX PMF1 PNP PRSS3 PTP4A3 PTPRR RAB3GAP1 RAC1 RENBP RPS4X SCIN SDF2 SIAH1 SLC20A1 SSTR2 STAT2 SUCLA2 SUFU TXNDC2 TYRP1 VCL
Column: pone.0123047.s005.xlsx-Table_S4_C5_MF_trt_5_-_trt_0-Unnamed_83
Caption: Romer Molecular Function gene set analysis comparing 5 mg/kg morphine (trt5) to control (trt0).(XLSX)  Click here for additional data file

Genes (75): ADGRA1 CCT8L2 CGA CHRNA1 CHRNA4 CLCN3 CLCNKB CLDN17 CRHR2 CRYZL1 CSN2 DGKD DGKK DIRAS3 DLX3 DNM1L ECE2 EIF2AK2 ERI1 ERN2 FDX1 FOXE3 FURIN GBP1 GCLC GMEB1 GNL1 HACD1 HDAC6 HEXA HNRNPF IL19 KAT2B KCNA5 KCNE1 KCNH4 KCNJ14 KCNJ6 KCNMB3 LAD1 LSP1 MAP3K4 MAP4K2 MAP4K4 MARK2 MC3R MED21 MED27 MEIS2 MMP28 MOAP1 MYH7 NF1 PDE4C PIAS2 PIF1 POFUT1 POU2AF1 PTPRS RAB3GAP2 RAC2 RASGRP1 RHOH RPS4Y1 SCP2 SIRT2 SLC20A2 SSTR3 STAT3 STT3A SYVN1 TDP2 TXNRD1 UBA3 WASF2
Column: pone.0123047.s005.xlsx-Table_S4_C5_MF_trt_5_-_trt_0-Unnamed_84
Caption: Romer Molecular Function gene set analysis comparing 5 mg/kg morphine (trt5) to control (trt0).(XLSX)  Click here for additional data file

Genes (75): ADGRA2 CAVIN2 CDIPT CHRNA2 CHRNA5 CLCN4 CLDN16 CLDN18 CRIM1 CST1 CYB561 DGKE DGKQ DLX6 DNM1 DOLPP1 EEA1 EFTUD2 EIF2AK3 ERN2 EXOSC10 FECH FOXG1 GBP2 GEM GGH GNL3 GPX3 HEXB HIF1A HNRNPH1 IL1RN KCNA6 KCNE2 KCNIP2 KCNIP3 KCNJ15 KCNK1 KCNMB4 LAMA1 MAP1S MAP3K5 MAP4K3 MAP4K5 MAST1 MC4R MED24 MED30 MMP3 MNT MSH2 MYH9 NOD1 PDE4D PIM1 POMGNT1 PPARGC1A PTPN1 PTPRT RABGAP1 RAC3 RAD51 RCN1 RNH1 RPS5 SIRT6 SLC22A11 SSTR4 STT3B TBL3 TFCP2L1 TRAF6 TXNRD2 VAPA WIPF1
Column: pone.0123047.s005.xlsx-Table_S4_C5_MF_trt_5_-_trt_0-Unnamed_85
Caption: Romer Molecular Function gene set analysis comparing 5 mg/kg morphine (trt5) to control (trt0).(XLSX)  Click here for additional data file

Genes (75): ADGRA3 CETP CHGB CHRNA3 CHRNA6 CLCNKA CLDN19 CNGA3 CRY1 CST2 CYB5A DGKG DGKZ DMBX1 DNM1L DUT EIF2AK4 EIF2S3 ERAP2 EXO1 FGFR1 FKBP9 FOXI1 GCK GNL1 GSK3B GZMA HASPIN HIF1A HINT1 HNRNPH2 IL2 KCNB2 KCNG2 KCNJ1 KCNJ3 KCNK15 KCNN2 KLF12 LAMA2 MAP3K6 MAP4K4 MAPK8IP1 MARK1 MAST2 MC5R MED26 MED4 MMP8 MSC MSH3 MYL6 OPHN1 PDE7A POLR2I PPARGC1B PPAT PTPN11 PTPRU RACGAP1 RAD54B RAN RCN2 RPS6 RTKN SHBG SLC22A3 SLU7 SSTR5 TFEC TGFBR1 TRAF7 TUSC3 UGDH VAPB
Column: pone.0123047.s005.xlsx-Table_S4_C5_MF_trt_5_-_trt_0-Unnamed_86
Caption: Romer Molecular Function gene set analysis comparing 5 mg/kg morphine (trt5) to control (trt0).(XLSX)  Click here for additional data file

Genes (73): ADGRG6 CFHR4 CHRNA10 CHRNA4 CHRNA7 CLCNKB CLDN2 CNGB1 CSF1R CST3 CYB5R2 DGKI DGUOK DMC1 DOLPP1 EFTUD2 EIF4A3 EPGN ERN1 EXOSC2 FGFR4 FLG FOXL1 GCLC GNL3 GTF2A1 GTPBP1 GZMB HNRNPK HPGD IGF1R IL20 KCNC1 KCNH1 KCNJ10 KCNJ4 KCNK6 KCNN3 KLF7 LAMA4 MAP3K7 MAP4K5 MAPK8IP2 MARK2 MCHR1 MED30 MED6 MINK1 MMP9 MSH6 MXD1 MYO1E PDE7B PITRM1 POLR2K PQBP1 PTPN12 PTPRZ1 PYGL RALBP1 RAP1A RCVRN RPS7 SAG SHC1 SLC22A4 SOD1 TACR1 TGFBR2 TGIF1 TRIM23 UGCG UQCR11
Column: pone.0123047.s005.xlsx-Table_S4_C5_MF_trt_5_-_trt_0-Unnamed_87
Caption: Romer Molecular Function gene set analysis comparing 5 mg/kg morphine (trt5) to control (trt0).(XLSX)  Click here for additional data file

Genes (73): ADGRG7 CFTR CHRNA6 CHRNB1 CKLF CLDN16 CLDN20 COX10 CSF2RB CST5 CYB5R3 DGKK DLG1 DMRT1 DUT EIF2S3 EIF5 EPHA5 ERN2 EXOSC7 FLT1 FOXL2 GCA GEM GTF2A1L GTPBP4 HASPIN HGFAC HNRNPL HPRT1 IL21 IL6R KCNC3 KCNH2 KCNJ12 KCNJ5 KCNMB1 KCNN4 LAMB1 LDB1 MAP3K8 MAPK8IP3 MARK1 MAST1 MED4 MED7 MKNK1 MTNR1A MXD4 MYH9 MYO3A PCSK2 PDIA3 PLAA PPM1M PRPF6 PTPN14 PYGM RALGDS RAP2A RBBP4 REPS2 RPS8 SBF1 SCG5 SLC22A7 STARD3 TACR2 THRB TIMM10 TRAT1 UBE2C UGGT1
Column: pone.0123047.s005.xlsx-Table_S4_C5_MF_trt_5_-_trt_0-Unnamed_88
Caption: Romer Molecular Function gene set analysis comparing 5 mg/kg morphine (trt5) to control (trt0).(XLSX)  Click here for additional data file

Genes (72): ADGRD1 CHRNA1 CHRNA7 CHRNB2 CLCF1 CLDN22 CNGA3 COX11 CST6 CXCL16 CYB5R4 DGKQ DLG2 DMRT2 EFTUD2 EIF4A3 EPHB2 ERCC3 F2RL2 FBLN2 FLT3 FOXN2 GDA GNL1 GTF2F1 GTPBP1 GTPBP6 HNRNPR HPS1 HTRA1 IL25 INSR KCNC4 KCNH3 KCNJ14 KCNJ6 KCNMB2 KCNQ1 LAMC1 LDB2 MAP3K9 MAPRE1 MARK2 MAST2 MED6 MITF MKNK2 MTNR1B MXI1 MYO9B PCSK6 PFKFB1 PPP1R12B PRDM4 PRRX1 PTPN18 QPRT RANBP1 RASD1 RECQL RGN RPS9 SERPINA10 SLC25A11 SYP TACR3 TIMM13 TIMM50 TONSL TYRO3 UBE2D2 UGGT2
Column: pone.0123047.s005.xlsx-Table_S4_C5_MF_trt_5_-_trt_0-Unnamed_89
Caption: Romer Molecular Function gene set analysis comparing 5 mg/kg morphine (trt5) to control (trt0).(XLSX)  Click here for additional data file

Genes (72): CHRNA2 CHRNB1 CHRNB4 CLDN23 CLEC11A CNGB1 COX15 CST7 CXCR2 CYBA DGKZ DMPK DNASE1L1 EIF2S3 EIF5 EPHB6 ERCC6 FBN1 FBP1 FLT4 FOXO3 GLI2 GNL3 GPR135 GTPBP4 HBS1L HCFC1 HNRNPU HPS4 HTRA2 IL27 IPO5 KCND3 KCNH4 KCNJ15 KCNK1 KCNMB3 KCNQ2 LAMC3 MAML1 MAP4K1 MAPT MAST1 ME1 MEF2C MOV10L1 MRTFB NAB2 NFS1 NMBR PCSK9 PEX1 PGAP1 PRNP PSMC3 PTPA PTPN2 QTRT1 RANGAP1 RASL10A RFC3 S100A1 SERPINA2 SLC25A12 SYT1 TAPBP TIMM8B TPTE TRIB3 TYROBP UBE2D3 UGT8
Column: pone.0123047.s005.xlsx-Table_S4_C5_MF_trt_5_-_trt_0-Unnamed_90
Caption: Romer Molecular Function gene set analysis comparing 5 mg/kg morphine (trt5) to control (trt0).(XLSX)  Click here for additional data file

Genes (69): CHRNA3 CHRNB2 CHRNE CLDN3 CNTF COX10 COX4I1 CST8 CYBRD1 CYSLTR1 DGUOK DNASE1L2 DTYMK EIF4A3 ENPP1 ERBB2 ERCC8 FBP2 FCN1 FOXO4 FRK GPD2 GPR139 GTPBP6 HASPIN HCFC2 HNRNPUL1 HSP90AA1 IDE IFNL1 IPO7 KCNE1 KCNIP2 KCNJ3 KCNK10 KCNMB4 KCNQ3 LLGL1 MAML2 MAP3K20 MAP4K2 MARCKS MAST2 MEIS2 MINK1 MMS19 MSH2 NCOR1 NLRC4 NMUR1 PDIA3 PEX6 PLCB2 PREX1 PTPN21 RABIF RAP1GAP RARA RERG RPN1 RUVBL2 S100A12 SERPINA4 SLC25A13 SYTL4 TIMM9 TNPO1 TRIM22 UBE2E1
Column: pone.0123047.s005.xlsx-Table_S4_C5_MF_trt_5_-_trt_0-Unnamed_91
Caption: Romer Molecular Function gene set analysis comparing 5 mg/kg morphine (trt5) to control (trt0).(XLSX)  Click here for additional data file

Genes (69): ADGRV1 CHRNA4 CHRNB3 CLDN3 CLDN4 COL16A1 COX11 COX4I2 CYC1 DDR1 DKC1 DNASE1L3 DUSP21 EIF5 ENPP2 ERBB3 FCN2 FEN1 FOXP3 FXYD2 GAK GPR143 GTPBP1 HBS1L HDAC1 HNRNPDL HSPA4L IGSF1 IL3 IPO8 KCNE2 KCNJ1 KCNJ4 KCNK17 KCNN2 KCNQ5 KEL KMT2A LMNB1 MAML3 MAP4K3 MARK4 ME1 MIA2 MKNK1 MNT MSH6 NCOR2 NMUR2 NPM1 PGA4 PICK1 PLCD1 PREX2 PTPN22 RAPGEF2 RASSF1 RBM14 RHEB S100A13 SDF2 SERPINA5 SKIC2 SLC25A15 THY1 TNPO2 TP53 TRIM28 UBE2H
Column: pone.0123047.s005.xlsx-Table_S4_C5_MF_trt_5_-_trt_0-Unnamed_92
Caption: Romer Molecular Function gene set analysis comparing 5 mg/kg morphine (trt5) to control (trt0).(XLSX)  Click here for additional data file

Genes (68): ADGRD2 CHRNA6 CHRNB4 CILK1 CLDN4 CLDN5 COL4A3 COX15 COX5A CTSA CYCS DDR2 DLG1 DNASE2 DYRK1A ENPP1 ENPP3 ERBB4 FDX1 FOXS1 G3BP1 G6PC1 GSK3B GSN GTPBP4 HDAC11 HSP90AA1 HSP90B1 IL12A IL36RN IPO9 KCNG2 KCNJ10 KCNJ5 KCNK3 KCNN3 KCNS1 KLK1 MAP4K4 MAX MEFV MINK1 MKNK2 MLLT1 MTF1 MYH9 NFIL3 NPBWR1 NR6A1 PIF1 PITRM1 PLCE1 PRKCD PTPN3 RAPGEF3 RFXAP RHOA RLF S100A4 SERPINA6 SIRT1 SLC25A22 SMARCA1 TOMM34 TRPS1 TSG101 TSPO UBE2K
Column: pone.0123047.s005.xlsx-Table_S4_C5_MF_trt_5_-_trt_0-Unnamed_93
Caption: Romer Molecular Function gene set analysis comparing 5 mg/kg morphine (trt5) to control (trt0).(XLSX)  Click here for additional data file

Genes (69): CHRNA7 CHRND CLDN6 CLEC1A CORT COX4I1 COX5B CXCL1 CYGB DLG2 DMBT1 DNMT3A DYRK2 ENPP2 ENTPD4 ERN1 FECH FUBP1 GALNS GNA11 GPR17 GTF2H1 GTPBP6 HDAC10 HDAC2 HSPA4L IGF2BP2 IL12B IL4 IRAK1 IRAK3 KCNH1 KCNJ12 KCNJ6 KCNK4 KCNN4 KCNS3 KLK2 MAL MAP4K5 MBD1 MKNK1 MNX1 MOV10L1 MTSS1 MYEF2 MYO9B NKRF NPBWR2 NRBP1 PLCH1 PLG PRKRA PTPA PTPN4 RAPGEF4 RHOB RIPK3 RNF11 S100A7 SERPINA7 SIRT3 SLC34A3 SMARCAL1 UBE2L3 UBP1 WDFY1 XCR1 YY1
Column: pone.0123047.s005.xlsx-Table_S4_C5_MF_trt_5_-_trt_0-Unnamed_94
Caption: Romer Molecular Function gene set analysis comparing 5 mg/kg morphine (trt5) to control (trt0).(XLSX)  Click here for additional data file

Genes (67): ADGRG1 CHRNB2 CHRNE CILK1 CLDN7 CLEC1B COX4I2 COX7A1 CRH CXCL10 CYP11B1 DMPK DNER DRAP1 EFNA3 ENPP3 ERCC3 ERN2 FIGNL1 GABPA GDE1 GNA12 HBS1L HDAC3 HIPK3 HPCAL1 IGF2BP3 IL17F IL5 IRS1 KCNH2 KCNJ14 KCNK1 KCNK5 KCNQ1 KLK8 LATS1 MAP4 MAPK1 MECP2 MKNK2 MS4A2 MSH2 MYBPC1 MYEF2 MYOD1 N4BP2 NKX2-5 PLD1 PLOD1 PMPCA PSAP PSMC1 PTPN5 RAPGEF5 RHOC RNF14 RNF4 S100A8 SERPINB10 SIRT4 SLC38A3 SNRNP200 UBE2L6 YAF2 ZEB1 ZFYVE1
Column: pone.0123047.s005.xlsx-Table_S4_C5_MF_trt_5_-_trt_0-Unnamed_95
Caption: Romer Molecular Function gene set analysis comparing 5 mg/kg morphine (trt5) to control (trt0).(XLSX)  Click here for additional data file

Genes (68): ADGRG2 CHRNB3 CHRNG CLDN8 CLEC2D COX5A COX7A2L CRTAM CYP11B2 CYTH1 DNTT DRD1 E2F1 EFNA4 ENTPD4 ERCC6 ETNK1 FKBP9 GABPB2 GNA13 GNS HACD3 HDAC4 HPCAL4 HSP90AA1 HUNK IL7 ILF2 INHBB IRAK3 ITGB2 KCNH3 KCNJ15 KCNK10 KCNK6 KCNQ2 KLKB1 LATS2 MAP7 MAPK10 MED16 MOV10L1 MSH6 MYBPC3 MYF5 NCOA6 NEK11 NOX5 NR0B2 OPCML PLD2 PREP PSMC4 PTPA PTPN6 RAPGEF6 RHOD RNF5 RXRA S100A9 SERPINB12 SIRT5 SLC3A1 TAPBP UBE2M YY1 ZFPM2 ZFYVE16
Column: pone.0123047.s005.xlsx-Table_S4_C5_MF_trt_5_-_trt_0-Unnamed_96
Caption: Romer Molecular Function gene set analysis comparing 5 mg/kg morphine (trt5) to control (trt0).(XLSX)  Click here for additional data file

Genes (66): CHRNB4 CLCA1 CLDN9 CLEC4A COX5B COX7B CSF1 CXCL8 CYP17A1 CYTH2 DPAGT1 DRD2 E2F3 EFNB3 ERCC3 ERCC8 EXOSC10 FLG GAS7 GNA14 GRK1 HAGH HDAC5 HRC HSPA4L IGF1R ILF3 KAT2A KATNA1 KCNH4 KCNJ3 KCNK15 KCNK7 KCNQ3 KYNU LATS1 MAP3K5 MAPK11 MAPK8IP2 MED21 MSH2 MYH10 MYOD1 NEK6 NFATC1 NR1D1 OPN4 ORAI1 PLD3 PRMT8 PROC PSMC5 PTPN7 RAB3GAP1 RAPGEFL1 RHOG RNF7 RXRB S100G SERPINB3 SIRT6 SLC3A2 TOP2A UBE3C ZBTB32 ZNF146
Column: pone.0123047.s005.xlsx-Table_S4_C5_MF_trt_5_-_trt_0-Unnamed_97
Caption: Romer Molecular Function gene set analysis comparing 5 mg/kg morphine (trt5) to control (trt0).(XLSX)  Click here for additional data file

Genes (66): CHRND CILK1 CLCA2 CLEC7A CLIP1 COX7A1 COX8A CSF2 CYP19A1 CYTH3 DRD3 DTYMK E2F4 EGFR ERCC6 FGFR1 FHIT FOXK2 GATA1 GNA15 GRM1 HDAC7 HIBCH HSP90B1 IGF2R INHA IREB2 KAT2B KATNB1 KCNIP2 KCNJ4 KCNK17 KCNMB1 KCNQ5 LATS2 LGMN MAP3K6 MAPK12 MAPT MED23 MSH6 MYH9 NECTIN1 NEUROD1 NFATC2 NIM1K NR1H4 OPRD1 P2RX1 PNKP PRSS1 PSMC6 PTPN9 RAB3GAP2 RASA1 RND2 RPS27 S100P SERPINB6 SLC43A1 SMARCA2 ST3GAL1 TTF2 UBR3 ZEB1 ZNF185
Column: pone.0123047.s005.xlsx-Table_S4_C5_MF_trt_5_-_trt_0-Unnamed_98
Caption: Romer Molecular Function gene set analysis comparing 5 mg/kg morphine (trt5) to control (trt0).(XLSX)  Click here for additional data file

Genes (66): CHRNE CLCA4 CLN6 CMKLR1 COX7A2L CSF3 CUL5 CYP1A2 CYTH4 DRD4 DUSP21 E4F1 EIF2AK1 ERCC8 FGFR4 FXYD2 GATA2 GCA GNAI1 GRM2 HDAC8 IDS IKBKE INHBA IRAK3 ISCU JAKMIP1 KCNJ1 KCNJ5 KCNK3 KCNMB2 KCNS1 KIF13B LNPEP MAP3K5 MAP4K1 MAPK13 MATN1 MED24 MTRR MYLIP MYO3A NECTIN2 NFAT5 NFATC4 NLK NR1I2 OPRK1 P2RX3 PLPP1 PRSS2 PTPRA RABGAP1 RAD51 RASA2 RND3 RPS29 SCIN SERPINB7 SLC44A1 SMARCA4 ST3GAL2 UBR5 UPF1 ZFPM2 ZNF22
Column: pone.0123047.s005.xlsx-Table_S4_C5_MF_trt_5_-_trt_0-Unnamed_99
Caption: Romer Molecular Function gene set analysis comparing 5 mg/kg morphine (trt5) to control (trt0).(XLSX)  Click here for additional data file

Genes (65): CLCA1 CLCN1 CNR1 COMMD1 COX7B CSPG5 CYB5A CYP1B1 DBF4 DRD5 DYRK1A EDF1 EIF2AK2 FHIT FLT1 G3BP1 GATA3 GCLC GNAI2 GRM3 HDAC9 ILK IMPA1 INHBB ITIH1 KCNJ10 KCNJ6 KCNK4 KCNMB3 KCNS3 KHDRBS1 LATS1 LDB1 LONP1 MAP3K6 MAP4K2 MAPK14 MATN3 MED26 MYH10 MYO16 MYO6 NECTIN3 NFE2 NFIX NLRC4 NR2F2 OPRM1 P2RX4 PLPP3 PRSS3 PTPRB RACGAP1 RAD54B RASA3 RRAD S100A12 SCUBE1 SERPINB8 SLC44A2 SMARCC1 ST3GAL3 UHRF2 VPS4B ZNF136
Column: pone.0123047.s005.xlsx-Table_S4_C5_MF_trt_5_-_trt_0-Unnamed_100
Caption: Romer Molecular Function gene set analysis comparing 5 mg/kg morphine (trt5) to control (trt0).(XLSX)  Click here for additional data file

Genes (65): CLCA2 CLCN2 CNR2 COX8A CR2 CTF1 CYP24A1 DBNL DYRK2 EBP EGR1 EIF2AK3 FLT3 FXN FXYD2 GBX2 GDA GNA11 GNAI3 GRM4 HES6 IMPA2 INSR KCNIP2 KCNJ12 KCNK1 KCNK5 KCNMB4 KHSRP LATS2 LAX1 LTF MAFA MAP4K1 MAP4K3 MAPK15 MATR3 MED27 MIF MYH9 MYO6 MYO9B NFE2L3 NFRKB NLRP1 NMUR2 NRIP1 OR1D2 P2RX7 PLPP2 PRSS36 PTPRC PYCARD RALBP1 RASA4 RRAGC S100B SERPINB9 SLC25A12 SLC4A3 SMARCC2 ST3GAL4 VARS1 XRCC5 ZNF274
Column: pone.0123047.s005.xlsx-Table_S4_C5_MF_trt_5_-_trt_0-Unnamed_101
Caption: Romer Molecular Function gene set analysis comparing 5 mg/kg morphine (trt5) to control (trt0).(XLSX)  Click here for additional data file

Genes (65): CLCA4 CLCN3 CNTFR CSNK2B CTNS CX3CL1 CYP26A1 DIS3 EFNA3 EGR2 EIF2AK4 FLT4 FXYD1 G3BP1 GCM1 GLI2 GNA12 GNAL GRM5 HIPK2 INPP1 IRAK1 KCNIP3 KCNJ14 KCNK10 KCNK6 KCNN2 KIN LCK LTB4R MAP3K10 MAP4K2 MAP4K4 MAPK4 MASP1 MED30 MEPE MSRB1 MUC4 MYO3A MYO9B N4BP2 NFKB2 NFYC NME1 NOX1 NSD1 OR1D5 PKD2 PPEF1 PSEN1 PTPRD RANGAP1 RASAL1 RBBP4 RRAGA RRAS SERPINF1 SLC25A13 SLC4A4 SMARCD1 ST3GAL5 WWP1 XRCC6 ZNF593
Column: pone.0123047.s005.xlsx-Table_S4_C5_MF_trt_5_-_trt_0-Unnamed_102
Caption: Romer Molecular Function gene set analysis comparing 5 mg/kg morphine (trt5) to control (trt0).(XLSX)  Click here for additional data file

Genes (64): CLCN1 CLCN4 CNTNAP1 CST3 CUL5 CXCL1 CYP27A1 DLC1 EFNA4 EGR3 EPGN FRK FXYD2 GLI2 GNA11 GNA13 GNAO1 GPD2 GRM6 HIRA INPP4B IRAK2 KCNJ15 KCNK15 KCNK7 KCNN3 KLF7 LILRB1 LRRFIP1 MAP3K11 MAP3K5 MAP4K3 MAP4K5 MAPK6 MASP2 MED4 MFAP5 MYO6 MYOZ1 NAMPT NEK11 NFKBIB NKX2-8 NUAK2 OR2C1 ORAI1 PATZ1 PPEF2 PTPRE RAP1GAP RASAL2 RCE1 RECQL RRAS2 RYR1 S100A1 SERPING1 SIAH1 SLC5A1 SMARCD2 SPARC ST3GAL6 WWP2 ZNF85
Column: pone.0123047.s005.xlsx-Table_S4_C5_MF_trt_5_-_trt_0-Unnamed_103
Caption: Romer Molecular Function gene set analysis comparing 5 mg/kg morphine (trt5) to control (trt0).(XLSX)  Click here for additional data file

Genes (62): ADGRV1 CLCN2 CLCNKA COLEC12 CUBN CXCL10 CYB5A CYP2A6 DNAJB6 EFNB3 EHF EPHA5 FXYD3 GAK GLI3 GNA12 GNA14 GNAQ GRM7 HMGA1 INPP5D IRAK3 KCNJ3 KCNK17 KCNMB1 KCNN4 KPNB1 LLGL1 LSM1 MAP3K12 MAP3K6 MAP4K4 MAPK7 MARK1 MBTPS2 MED6 MGP MYO9B NCALD NEK6 NFYC NKX3-2 NVL OR2H2 OSM P2RX1 PAWR PPM1A PTPRF RAPGEF2 RASGRP3 REN RFC3 RYR2 S100A11 SERPINH1 SIRT2 SLC5A2 SMARCD3 SPOCK2 ST6GAL1 XRCC4
Column: pone.0123047.s005.xlsx-Table_S4_C5_MF_trt_5_-_trt_0-Unnamed_104
Caption: Romer Molecular Function gene set analysis comparing 5 mg/kg morphine (trt5) to control (trt0).(XLSX)  Click here for additional data file

Genes (62): CLCN3 CLCNKB CRHR1 CXCL11 CYP2C18 DAPK2 DNAJC1 EGFR ELF1 EPHB2 FXN GALK1 GAR1 GNA13 GNA15 GNAS GRM8 GSC2 GSN HMGB1 INPP5E ITK KCNJ4 KCNK3 KCNMB2 KCNQ1 LETM1 LSM5 MAGI2 MAP3K13 MAP4K1 MAP4K5 MAPK8 MARK2 MED7 MEP1A MPZL1 N4BP2 NDE1 NIM1K NKX2-1 NOTCH2 OLA1 OR2S2 P2RX2 PEX14 PF4 PPM1B PTPRG RASA1 RASGRP4 RSF1 RYR3 S100A6 SENP1 SERPINI1 SIRT6 SLC5A3 SMARCE1 ST6GAL2 STIM1 YARS1
Column: pone.0123047.s005.xlsx-Table_S4_C5_MF_trt_5_-_trt_0-Unnamed_105
Caption: Romer Molecular Function gene set analysis comparing 5 mg/kg morphine (trt5) to control (trt0).(XLSX)  Click here for additional data file

Genes (63): ADGRL4 CAPN15 CLCN4 CLDN16 CRHR2 CXCL12 CYP2J2 DAXX DNAJC3 EIF2AK1 ELK1 EPHB6 FXYD1 GALK2 GJA1 GNA14 GNAI1 GNAZ GRPR GTF2H4 HDAC10 HOXC6 INPP5K KALRN KCNJ5 KCNK4 KCNMB3 KCNQ2 LIMD1 MAP2K7 MAP3K5 MAP4K2 MAPK9 MARK1 MAST1 MBNL1 MEIS2 METAP1 MRPL10 NDOR1 NEXN NLK NPM1 NR0B1 OR3A1 OXSR1 P2RX3 PFDN5 PIK3R1 PPM1D PTPRH RASA2 RCBTB2 RUVBL1 S100B SCN11A SERPINI2 SLC5A6 SLU7 SNW1 ST6GALNAC6 TCHH ZER1
Column: pone.0123047.s005.xlsx-Table_S4_C5_MF_trt_5_-_trt_0-Unnamed_106
Caption: Romer Molecular Function gene set analysis comparing 5 mg/kg morphine (trt5) to control (trt0).(XLSX)  Click here for additional data file

Genes (63): ADGRE1 CLCNKA CNGA3 CRIM1 CXCL13 CYP39A1 DBNL DNMT3L EIF2AK2 ELK3 ERBB2 FXYD2 GCK GLRA1 GNA15 GNAI2 GNB1 HAND1 HCRTR2 HPCAL1 HSBP1 ISG20 KCNJ6 KCNK5 KCNMB4 KCNQ3 KDR LNPEP MAP3K12 MAP3K9 MAP4K3 MAPKAPK2 MARK2 MAST2 METAP1D MRPL12 MRTFB NEK11 NIFK NLRC4 NR1H3 NR2F1 NRAP OXTR P2RX4 PC PHB1 PPM1G PRL PTPRJ RASA3 RCC1 RUVBL2 SCN1B SDCBP2 SET SLC5A7 SOD1 SOX10 SPG7 ST8SIA2 TESC TGM3
Column: pone.0123047.s005.xlsx-Table_S4_C5_MF_trt_5_-_trt_0-Unnamed_107
Caption: Romer Molecular Function gene set analysis comparing 5 mg/kg morphine (trt5) to control (trt0).(XLSX)  Click here for additional data file

Genes (63): ADGRE2 CLCNKB CNGB1 CRLF1 CXCL14 CYP3A4 DCTPP1 DOCK1 EIF2AK3 ELP2 ERBB3 FXYD3 GLRA2 GLYCTK GNAI1 GNAI3 GNB2 HAND2 HPCAL4 HPGD HSF2 KCNK1 KCNK6 KCNN2 KCNQ5 KIT LCK LOX MAP3K13 MAP4K4 MAPKAPK5 MAST1 MCL1 ME1 METAP2 MMS19 MOV10L1 MRPL23 NEK6 NLRP1 NR1H4 NR2F2 NRCAM P2RX7 PAX8 PDS5B PHB2 PPM1M PTPRK RASA4 RGS1 SCG2 SCN2A SFN SH3GLB1 SKIC2 SLC6A14 SP4 STT3A TGM3 THOP1 TIMM10 TRIM23
Column: pone.0123047.s005.xlsx-Table_S4_C5_MF_trt_5_-_trt_0-Unnamed_108
Caption: Romer Molecular Function gene set analysis comparing 5 mg/kg morphine (trt5) to control (trt0).(XLSX)  Click here for additional data file

Genes (62): ADGRE3 CLDN16 COX10 CRY1 CXCL16 CYP46A1 DDX39A DOCK2 EIF2AK4 ELP3 ERBB4 GAR1 GLRB GNAI2 GNAL GNB3 GNE HCLS1 HPRT1 HRH1 HSF4 KCNK10 KCNK7 KCNN3 KCNS1 KMT2A LATS1 LGALS13 LRP1 MAP4K5 MAPK8IP1 MARK1 MAST2 MINK1 MME MNT MRPL12 MRPL41 NIM1K NME1 NR1I2 NR5A2 PACSIN3 PDGFRB PEX1 PHF12 PKD2 PPP1CA PTPRM RASAL1 RGS11 SCN2B SDCBP SH3BP5 SLC6A2 SLC9A7 SMARCA1 SRCAP STT3B THBD TIMM13 TINAG
Column: pone.0123047.s005.xlsx-Table_S4_C5_MF_trt_5_-_trt_0-Unnamed_109
Caption: Romer Molecular Function gene set analysis comparing 5 mg/kg morphine (trt5) to control (trt0).(XLSX)  Click here for additional data file

Genes (61): CNGA3 COX11 CSF1R CXCL2 CYP4A11 DFFA DOCK4 ENO1 EPGN ERN1 GJA1 GNAI3 GNAO1 GNG10 GSK3B HDAC1 HRC HRH2 HTATIP2 HTR3A KCNK17 KCNMB1 KCNN4 KCNS3 LATS2 LIPE LRPAP1 MAPK8IP2 MARK1 MARK2 ME1 MKNK1 MMP11 MOAP1 MRPL23 MRPL51 MSC NLK NR1I3 NRL NUAK2 PALLD PDGFRL PEX6 PIAS1 PPP1R3C PTPRN RASAL2 RGS12 RYR1 SCN4A SECTM1 SLC6A3 SMAD3 SMARCA5 SNCB SUB1 THBS3 TIMM8B TMPRSS6 TNKS
Column: pone.0123047.s005.xlsx-Table_S4_C5_MF_trt_5_-_trt_0-Unnamed_110
Caption: Romer Molecular Function gene set analysis comparing 5 mg/kg morphine (trt5) to control (trt0).(XLSX)  Click here for additional data file

Genes (61): CNGB1 COX15 CSF2RA CXCL3 CYP4F2 DGKD EGFR EP300 EPHA5 ERN2 GLRA1 GNAL GNAQ GNG11 GTF2H1 HDAC2 HRH3 HSP90B1 HTR3B HTT KCNK3 KCNMB2 KCNQ1 LIMK1 LIPF LTA4H MAPK8IP3 MARK2 MARK4 MINK1 MKNK2 MMP12 MRPL3 MRPL52 MS4A2 MSH2 MTF1 NLRC4 NR2C2 NVL ONECUT2 PARVG PGK1 PLRG1 PPP1R3D PTAFR PTPRN2 RASGRP3 RGS14 RYR2 SCN4B SIVA1 SLC6A4 SMAD4 SMARCAL1 SOCS1 TAF4 THBS4 TIMM9 TOR1A TUSC3
Column: pone.0123047.s005.xlsx-Table_S4_C5_MF_trt_5_-_trt_0-Unnamed_111
Caption: Romer Molecular Function gene set analysis comparing 5 mg/kg morphine (trt5) to control (trt0).(XLSX)  Click here for additional data file

Genes (60): CILK1 COG1 COX4I1 CSF2RB CXCL5 CYP4F3 DMPK EID1 EPAS1 EPHB2 ETNK1 GLRA2 GNAO1 GNAS GNG3 HES6 HIPK3 HTR1A HVCN1 ID3 KCNK4 KCNMB3 KCNQ2 LIMK2 LIPG LTBP4 MAPT MAST1 MKNK1 MMP13 MOV10L1 MRPL55 MRPS7 MSH3 MXD1 NLRP1 NOX5 NR2F1 OLA1 PDLIM5 PDX1 PGK2 PML PPP2CB PTGER1 PTPRO RCVRN RGS16 RYR3 SCN5A SLC6A5 SNRNP200 SNX6 SOCS3 SPRED1 TAF7 TP53 TPD52 TPP2 TYMP
Column: pone.0123047.s005.xlsx-Table_S4_C5_MF_trt_5_-_trt_0-Unnamed_112
Caption: Romer Molecular Function gene set analysis comparing 5 mg/kg morphine (trt5) to control (trt0).(XLSX)  Click here for additional data file

Genes (60): COG2 COX4I2 CSF3R CXCL6 CYP4F8 DOK2 EIF2AK2 EPHB6 ERCC1 EXOSC10 GLRB GNAQ GNAZ GNGT1 HEY1 HK1 HTR1B ID4 IRAK3 ITPR1 KCNK5 KCNMB4 KCNQ3 LMTK2 LPL MAN1A1 MAST2 MINK1 MKNK2 MMP14 MRPS12 MSH2 MSH6 MSI1 MXD4 NME1 NR5A1 ORAI1 OXSR1 PIF1 PKD2 PKNOX1 PPARD PPP2R2A PTGER2 PTPRR RFC1 RGS2 SCN11A SCN7A SLC6A6 SP1 SPINK5 SPRED2 TAF9 TAPBP TPT1 TRPS1 UCHL1 UGCG
Column: pone.0123047.s005.xlsx-Table_S4_C5_MF_trt_5_-_trt_0-Unnamed_113
Caption: Romer Molecular Function gene set analysis comparing 5 mg/kg morphine (trt5) to control (trt0).(XLSX)  Click here for additional data file

Genes (61): COG3 COX5A CUBN CXCL9 CYP7B1 DXO EIF2B1 EPOR ERBB2 ERCC4 FGFR1 GNAS GNB1 GSPT1 HEY2 HK2 HTR1D HTR3A IRF3 ISCU ITPR2 KCNK6 KCNN2 KCNQ5 LTK LYPLA1 MAN1B1 MDM2 ME1 MKNK1 MMP15 MOV10L1 MRPS14 MSH6 MXI1 MYH9 NCBP1 NOX4 NRIP1 P2RX1 PC PIM1 PKD2L1 PPARGC1A PPP1R13L PPP2R3B PTGER3 PTPRS RGS1 RGS20 SCN1B SCN9A SLC6A8 SPINT1 STK4 TBPL1 TGFB2 TOP2A TYR UGGT1 USP1
Column: pone.0123047.s005.xlsx-Table_S4_C5_MF_trt_5_-_trt_0-Unnamed_114
Caption: Romer Molecular Function gene set analysis comparing 5 mg/kg morphine (trt5) to control (trt0).(XLSX)  Click here for additional data file

Genes (60): COX10 COX5B CUL5 CYP8B1 CYTL1 DPY30 EIF2B2 ERBB3 ERCC5 FGFR4 GNAZ GNB2 GTPBP2 HHEX HTR1E HTR3B HUNK ITIH1 ITPR3 JAZF1 KCNK7 KCNN3 KCNS1 LYN MAN1C1 MAP1S MINK1 MKNK2 MMP16 MOB1B MRPS22 MSH2 MX1 MYEF2 MYO9B NUAK2 NUCLEOLIN P2RX3 PAX8 PDS5B PINK1 PLS1 PPARGC1B PPP5C PSMC3 PTGER4 PTPRT RGS11 RGS3 SCN2A SCNN1B SLC6A9 SPINT2 TBX1 TCERG1 TNF TTF2 UGGT2 USP11 YY1
Column: pone.0123047.s005.xlsx-Table_S4_C5_MF_trt_5_-_trt_0-Unnamed_115
Caption: Romer Molecular Function gene set analysis comparing 5 mg/kg morphine (trt5) to control (trt0).(XLSX)  Click here for additional data file

Genes (60): COX11 COX7A1 CXADR D2HGDH DAXX DSCAML1 EIF2B3 ERBB4 ERCC6 FLT1 GNB1 GNB3 GTPBP4 HIC1 HTR1F HVCN1 IGF1R JMJD1C KCNA1 KCNIP2 KCNMB1 KCNN4 KCNS3 MAP2K1 MBD4 MCTP1 MKNK1 MMP17 MRPS24 MSH6 MYH10 MYLK MYOD1 NAE1 NFKBIA NHP2 NVL P2RX4 PCBD1 PEX1 POLB PPP6C PRDM4 PTGFR PTPA PTPRU RBAK RGS12 RGS4 SCN2B SCNN1D SLC7A10 SPP2 TCF3 TFAP2A TNFRSF11B UGT1A8 UPF1 USP13 ZEB1
Column: pone.0123047.s005.xlsx-Table_S4_C5_MF_trt_5_-_trt_0-Unnamed_116
Caption: Romer Molecular Function gene set analysis comparing 5 mg/kg morphine (trt5) to control (trt0).(XLSX)  Click here for additional data file

Paper: PMC4386824 (part 4 of 41)
